Paper: PMC12272434
Gene lists read by software from the paper's tables and supplementary files (Rummagene). Names were converted to human gene symbols, whatever the organism studied; row order is not kept.

Column: main.nxml-Table_2-Genesymbol1
Genes (7): CLDN1, CLDN2, IL10, IL6, JAM2, OCLN, TJP2
